Paper: PMC2898904
Gene lists read by software from the paper's tables and supplementary files (Rummagene). Names were converted to human gene symbols, whatever the organism studied; row order is not kept.

Column: v1.xml-Table_II-Mapping_Gene_SNP_Location
Genes (29): C9orf43, CRB2, DENND1A, FOXE1, GABBR2, GOLGA1, HSDL2, LMX1B, MAPKAP1, MORN5, MVB12B, NR4A3, NR6A1, OR1N2, PAPPA, PBX3, PTCH1, RC3H2, RPL12, SH2D3C, SNX30, STOM, SUSD1, TBC1D2, TMEFF1, TNC, TTLL11, WHRN, ZNF618

Column: v1.xml-Table_II-Mapping_Gene; v1.xml-Table_III-Mapping_Gene_SNP_Location; v1.xml-Table_IV-Unnamed_1
Genes (30): C9orf43, CRB2, DENND1A, FOXE1, GABBR2, GOLGA1, HSDL2, LMX1B, MAPKAP1, MORN5, MVB12B, NR4A3, NR6A1, OR1N2, PAPPA, PBX3, PTCH1, RC3H2, RPL12, SH2D3C, SNX30, STOM, SUSD1, TBC1D2, TMEFF1, TNC, TRMO, TTLL11, WHRN, ZNF618
